Paper: PMC6361675
Gene lists read by software from the paper's tables and supplementary files (Rummagene). Names were converted to human gene symbols, whatever the organism studied; row order is not kept.

Column: v1.xml-Table_1-GeneName
Genes (8): VPS25, HGS, PDCD6IP, VPS37A, CHMP2B, VPS37B, CHMP2A, VPS36
